Gene lists read by software from the paper's tables and supplementary files (Rummagene). Names were converted to human gene symbols, whatever the organism studied; row order is not kept.

Genes (139): TMEM14A, ERICH5, CRISPLD1, DNAJC9, PRPF18, C3orf52, TUBE1, PHAX, PLD1, SLU7, HMGCR, FBXO43, ARHGAP19, EEF1D, PGM2, ANAPC10, MRFAP1, SELENOP, DAND5, CCNG2, PLAAT1, DNAAF4, UGGT2, TAF1A, ELMOD1, DMXL1, PTH2R, PDCD10, TMEM168, EIF2S2, SAXO6, OSBPL11, MAPK9, CEBPZ, COMMD8, SARAF, STYK1, LACTB, MARK3, TTF2, SSBP1, PPP3CA, SCAPER, SRP19, UPF3B, B3GALNT1, COQ2, VPS4B, TSPAN13, ZNF738, ZNF599, TM2D3, RNF146, RTCA, MICU2, POMP, LHX8, SLAIN2, RTN1, ARPC5L, NDUFAF4, FBXO33, HSPA4, TMEM74, FASTKD3, MIS18A, UFL1, HAUS3, ZCCHC10, HPS3, NUF2, PPFIA1, RAB28, FNDC3B, AGGF1, COMMD2, EIF1AX, PAFAH1B1, PRIM2, TRIM43, RNF145, SYCP3, FRA10AC1, ZSCAN4, HOXD8, SLC25A17, MBD3L2, HDDC2, LYPLA1, WBP4, LYPLAL1, CCDC34, CSGALNACT1, TMEM65, TMEFF1, ZNF25, PHTF2, EPCAM, UPF3A, CCDC181, MITD1, RLIG1, LARP7, PTS, GNG10, CBLN4, ZBTB35, PAWR, ZNF267, GPR37, LATS2, PCOLCE2, CFAP95, CETN3, FANCL, RNFT1, HAUS1, BICD1, RPAP3, GCLM, TNRC6A, CSPP1, HACD2, TEX9, DBF4, DUSP19, ICE1, KIN, SHCBP1, TPK1, GATAD2A, ATP6AP2, GCA, SLC18A2, EID3, PIGY, UBE2V2, ARL6, MTRES1
Column: 1477-7827-8-41-S2.XLSX-human_1v2-Unnamed_3
Caption: gene expression data for all pre-implantation developmental stages. The threshold of Fold Change was **2**  Additional file 2The list of human significantly regulated genes in each stage comparison. The data provided represent the list of human significantly regulated genes in each stage comparison, including from 1-cell to 2-cell (1v2); from 2-cell to 4-cell (2v4); from 4-cell to 8-cell (4v8); from 8-cell to Morula (8 vM); from Morula to Blastocyst (MvB), and containing the information of probe set IDs, Fold change, regulation type (down or up), gene symbols and gene titles  Click here for file

Genes (320): FABP3, PDGFC, ERRFI1, KRT10, ECPAS, SLC38A1, ACTA2, TERF2IP, CYP51A1, AMN1, YARS1, LONP1, ME1, SYNCRIP, RPF2, TNC, PCDH8, CCT7, TGOLN2, RFPL1, AMIGO2, NDUFA2, COPS6, ZC3H13, SPIN3, RPS3A, RNF6, SUV39H2, PDCD2, ZNF281, ANP32E, RASD1, INHBA, PRDX1, ETF1, PGAM1, VCPKMT, ATP5IF1, TMA7, TCEAL9, SAT1, LACTB, NSMAF, NUDT21, KLF4, HPS3, TMED5, TLE1, S100A16, CYP1B1, MAGOH, GTF3A, LAMA1, PLS3, DMAC1, ZXDC, PSMD8, MAP4K4, PEBP1, ME2, TUBB2A, FKBP3, SLC47A1, DSE, RAB9A, ACADM, CAPN2, MMADHC, PDIA6, TRIM48, SMARCA4, C1orf52, MCPH1, THBS1, PHLDA1, HDDC2, COMT, PLOD2, ELOB, ALCAM, NOL7, ZFP36L1, PAM, IER5, SRSF2, RHOU, APC, U2SURP, PSME2, ITPR1, TDG, SPARC, NOP58, MRPL57, FHL2, ARPC3, APPBP2, PIGY, ACAT2, PRAMEF11, SNRNP48, PRKAR2A, H2AZ1, PALLD, DENR, CPSF6, GPRC5B, ENAH, SERPINB9, COX7B, EDIL3, GADD45B, SGK1, SLC7A1, SORBS2, UNC93A, TUBA1A, POMP, PRNP, CNPY2, PGRMC1, ZSCAN4, BUD31, HLA-C, MICA, ASNS, DIPK2A, PTPN12, SALL3, BCAT1, RNF7, YME1L1, MRO, LUC7L, HNRNPA2B1, SAT2, BTAF1, G0S2, PSME4, HEXIM1, TRIM49, MOB3B, TENT5D, GATA6, ZSCAN5A, FBL, ALG5, CKAP4, P3H2, DUSP19, WLS, GOLGB1, BAMBI, HNRNPM, FDPS, CCN1, CTNNAL1, HMGN3, DPYSL3, HNRNPDL, KLF10, ELOA2, VIM, TIMM8B, MATR3, MARCKS, FAM90A1, LDHB, TFRC, SCD, PSMC6, GADD45A, PTK2, TNS3, ATP5F1E, NDUFS6, BMI1, IGFBP5, PTPRM, SRPX, TBC1D4, GJA1, MTHFD2, NMI, NDUFA13, POLR2B, HSD3B2, MSMO1, CALD1, TMEM263, RBP1, SLC38A2, HINT3, USP29, RPL17, FKBP11, EIF2S2, EBNA1BP2, HMGCR, FAM162A, TUBB6, PTS, NXF1, PRDX4, NQO2, UBE4A, PEG10, PSAT1, TCEA3, PRAMEF12, RAB34, RGS4, UCP2, ABRACL, ZNF280A, ADM, TRIOBP, RFPL2, TM4SF1, PPP2CB, SON, GNAI1, IER3, IGFBP7, ANXA5, GSTA1, TCEAL3, SRD5A1, CES2, FNBP1L, RCN2, FTH1, PGM2, NFIL3, PDE4DIP, GSTO1, PRKCA, VCAN, MACROH2A1, CCNA1, EIF4A1, CMSS1, ALDH3A2, TXN, ICE1, RBBP6, VAPA, APLP2, FGFR1OP2, F11R, STUB1, OPTN, GAB1, HSD11B1, HLA-A, ZC3HAV1, SF3B5, SOX4, HSPA5, C5orf15, SRSF3, UBE2G2, B2M, ATP6V1A, PIN4, TIMP1, DHCR24, BEX2, MACF1, PRKAR2B, TSHZ1, NDUFC2, JAG1, NELFE, MAPK1, XRCC5, GREM1, COL4A1, HTRA1, BEX3, BAG3, CLIC1, EIF4A3, CCT6A, DCAF17, NDC80, TRIM43, CHPT1, ESD, METTL5, MBD3L2, ID2, RFPL3, HMGCS1, HNRNPH2, USP33, CDKN1A, TMSB10, LIMS1, SFPQ, ELF4, COL4A2, NSA2, SDC2, ANXA2, RAB31, RB1CC1, RPL22, PSMB1, ZMIZ1, TIMM13, TRIM24, KICS2, PLIN2, CD63, SRSF8, RCN1, TMEM45A, OSTM1, HSPD1
Column: 1477-7827-8-41-S2.XLSX-human_2v4-Unnamed_3

Genes (1607): JTB, CRYBG2, EXOSC8, ARMH3, GPAM, BIRC5, MTHFD1, PEPD, EIF3J, PTPRF, KARS1, METTL8, FGFR2, NUB1, PSPC1, CSTA, SERPINB9, PDS5A, KLRG2, MAPK1, FSTL1, CDK6, ADAM9, NDUFC1, L1TD1, GLO1, DESI2, TAX1BP3, AHNAK, PCBD2, CDRT4, POLR3E, TXNDC15, HPS1, LSM6, TAF1D, TMTC3, HMBS, KHNYN, RRP15, BIN1, AKIRIN1, PDHB, PRTFDC1, ACER3, ZC3HAV1, NET1, LAS1L, SLC16A1, AHCYL1, KIF21A, MARVELD2, RARS1, KANK4, SCAF11, SORBS1, ABCG2, DYNC1H1, KLHDC4, PRAG1, GALNT11, CYBC1, PHB1, NDUFAF7, GUF1, PIP5K1B, EIF5A, CACYBP, PSPH, MGLL, BET1, ERLIN2, C15orf40, CLTC, SLC44A2, F3, RLIG1, APOOL, TMTC4, CYC1, YIF1A, SLC35F5, ISCA2, PMPCB, PTCD2, DBF4, HS2ST1, SHISA5, ACSL3, TPD52L1, OSBPL11, DECR2, GLRX3, CD55, TMEM64, TRIM24, RDH13, KLHL5, CCT3, EPB41L5, SLC39A9, CCND3, RPL27A, JCAD, JAGN1, NDUFAB1, ZNF367, PPT2, SPATA2L, SOCS6, FAM3C, B4GALT5, EIF3M, NCOA4, TIMM21, SGPP2, SLC30A7, RHBDD3, TRAF4, GAPDH, TLCD1, CCKBR, CDKN3, WEE1, XBP1, DAG1, MAP4, ZNF764, ADCK2, MRPS26, HOMER1, STEAP1, NHERF1, CENPM, MYH9, LSM5, ACTR6, NPTX1, PGM2, SFT2D1, GLMN, TMCO1, RFC3, HYCC2, TRIML2, ME2, AGPAT5, DSC2, ALG13, WLS, RLIM, PTPN11, PWWP2B, TUG1, ANKRD13C, DTD1, FAF2, TMEM33, KRT8, NOM1, ENDOG, TSR3, EIF2S1, DUSP6, ATP6V1A, RARS2, FAM117B, ZNF706, SASH1, EPPK1, EEF1D, TIA1, INPP5A, COPZ1, SAR1B, MYBL2, NFE2L3, RPS3A, CDCP1, PACRGL, DPH5, MID1, RDH14, ATP5PB, ATP5ME, SYK, MRPL11, RNF207, LETM1, UBAP2L, NEK9, DUS1L, SMPDL3A, REPS1, ZDHHC20, WWC1, RIC1, TMEM135, LYPD3, NID1, NFAT5, HUS1, LIN7C, COXFA4, CITED2, CNIH1, HAUS1, SH3BP4, EML4, SPTSSA, EHD4, UACA, SENP2, LPGAT1, PPCS, SETD2, OLFML1, OGFOD3, RSAD1, RALGAPA1, SCO2, SMAD4, SND1, STUB1, SLC60A2, SERBP1, HNRNPR, CBR4, SLC7A11, PIF1, PDIA6, CCNY, TOP2A, OSTC, TBL2, DBN1, RAB3B, XIAP, TST, CBLL1, RSL1D1, OLA1, CORO1C, NUP50, COL21A1, KIAA0930, GHITM, TOP1MT, AKAP8, TLCD4, CLDN4, APLP2, ADTRP, JADE3, SLC38A1, KPNA4, CD47, NDUFA6, UBE2F, LPIN1, RBPMS, MAN2B2, GNG10, HEG1, KLHL42, ZNF146, NUFIP2, BLOC1S2, ZYG11B, KLF13, ATP6V0A2, RFLNB, HMGB1, UQCRC1, BCL2L11, ERBIN, SEC63, SUCLA2, MACROH2A1, FTH1, TLE3, HMGCS1, ACTN1, GSK3B, RASGRP2, KAT6B, SHPK, CD2AP, DVL3, SLC19A3, UBL3, EPS8L2, PLA2G12A, MAGOHB, SFPQ, DTD2, ABCB10, ESCO1, FA2H, TMEM200B, PPT1, SLC35A2, HSD17B1, GRB2, FLNB, PTBP3, COQ2, ALOX5, USP8, GULP1, CDH1, MTX1, SLC25A16, PNKD, SMC1A, CRIM1, NFYB, CPOX, CNOT2, LAMTOR4, LMAN2L, SLC35B3, ST6GALNAC1, STARD10, NAA15, VPS35, DPAGT1, SH3RF1, ERRFI1, TIGAR, SGMS1, TUBB2B, CHURC1, OVOL1, KPNA6, UBE2A, PINK1, ZDHHC17, HSPD1, TRIP4, AP4S1, NELFCD, TIGD1, TFCP2L1, SPEN, SLC27A4, SLC39A4, JADE1, NIPA2, HAX1, RALGAPA2, ATP23, CACHD1, SLC27A2, SLC40A1, ALG14, TMED3, HIRA, SNX18, TAGLN2, CLDN19, RYK, GFM1, MAP3K1, CHCHD1, PSMG3, GEN1, NOP14, MRPL37, PRIM1, PNISR, FANCG, SHB, ATP9B, PLK4, DCTD, ATP6AP2, MKKS, PCIF1, YLPM1, PSMD7, MTAP, ERVH48-1, ANAPC5, MRPS35, TIMM17A, PDE6D, TMEM161B, PCGF5, PCYT2, EIF3B, WDR77, WNT11, UTRN, PGF, MDN1, RANGRF, SMCHD1, HS6ST2, DNAJC19, POC1A, NDUFA11, ENO1, RAB8A, AEBP2, SLC44A1, USP43, EIF2B5, MTMR6, RPS27L, PPP1R7, EGLN3, VGLL1, COBL, AURKAIP1, PRCP, DYNC1LI2, NSMAF, ATP5PD, ATG10, CMPK1, GPATCH2, CMTM7, VBP1, PIERCE2, C9orf78, DDX6, TMEM177, CMC1, SHROOM3, LAMP2, TBCD, CTDSPL2, TPCN2, MREG, SLC5A6, SHLD2, HARS2, MRPS5, ZNF680, ZNF750, LRP2, ITPA, DHFR, HYCC1, PURA, ADI1, C2CD2, MIGA1, ETF1, BLOC1S4, GCFC2, RDH11, PSMD12, TUFM, ANKRD11, MICALL1, DEGS1, VARS1, PIGB, PRPS1, SYBU, SEMA3F, CDC16, PSMA1, EIF2B3, SLC29A2, NIT2, NDUFAF6, ANKFY1, TRAPPC2L, SRSF1, SLC30A5, DOK3, CIAO1, PIGK, TRA2B, FXR1, GALNT6, GATD3, PXMP2, ALDH3A2, SMAD5, DUS2, SLC23A2, RP2, TMX1, PYGL, SLC30A2, C11orf52, CDYL, MACF1, EVI5, TKT, TNPO1, EFNA1, RSPO3, EID1, SET, CREBBP, IRF2BP2, ADNP, DNAJC10, FIGN, SINHCAF, HCCS, ZBTB44, MTFP1, VAPA, KPNB1, TENT4B, CDC23, ZDHHC6, OMA1, KDSR, ATIC, CYB561D2, LYN, NOLC1, PAWR, TMED7, NAA10, UQCC1, STK10, ZNF777, PERP, HAUS2, ALAD, STMP1, SP3, LPCAT3, KIF9, SPECC1L, B4GALT7, METTL13, DIMT1, PDE12, EEIG2, C5orf24, CPNE3, SLC35E1, MOB3B, TMEM203, SLC7A6, TMEM62, COL9A3, TPI1, RFLNA, MCEE, PA2G4, SOWAHC, RNF44, SELENOP, WDR82, CTBP2, RPL14, FOXRED1, S100P, CPSF3, SNAPC3, SHMT1, SYNGR2, ITFG1, GSR, DIAPH1, MRPL42, ZNF253, DDX31, FAM50A, MCL1, MTMR12, PPP1R14A, TOMM22, HIKESHI, KLF6, RBMS1, TRIM2, NTPCR, INTS13, ATP6AP1, NCOA7, EPCAM, JDP2, TIMM9, MBNL3, SLTM, CEP350, RAP2A, DTX4, COX4I1, CEP63, EXOC5, SUN3, ARL6IP6, MTFMT, CARS2, FSCN1, ATP5F1B, PGK1, E2F7, WWTR1, ANGPT1, ARFGEF1, MYCL, ISCA1, SUPT16H, HACL2, STON2, FAF1, SLC2A1, YIPF4, TRMT10A, CTSZ, GUK1, UBE2J1, PHKA1, ANGEL2, PUM1, COMMD7, MIEN1, ENPEP, ATP5MC3, TMA16, CSTF2T, SOCS3, RNF26, ACOX1, TERF1, LSM12, PDHX, FEN1, FUCA2, SWAP70, PPAT, YWHAZ, MRPL9, UBL4A, AEN, ACACA, POLR2D, AKR1A1, ATP8B1, SLC7A3, KANK1, PSMB5, MRPL13, IL6R, MYADM, CENPV, ECPAS, VAMP8, SCNN1A, GABRB3, ZNF532, HPGD, RPL37A, SPTLC2, TMEM38B, ABHD11, HELLS, RWDD3, ASNS, IDH3B, SETD3, VTA1, INTS2, RAB11FIP4, TYW5, EFCAB8, CAPZA2, PAICS, GALNT10, MRPL45, ABHD12, ZPR1, RPL31, SRXN1, JKAMP, DAZAP1, MYH10, CENPF, AMT, ZFP57, REEP1, ZNF468, PSMB7, METAP1, ATP6V0D2, VPS13A, SFXN1, DEMA1, LIMS1, MRPS12, TXNDC12, SLC25A29, CCNDBP1, IDH3A, ILF3, CSE1L, ATP5MG, SUCLG1, PLEKHB2, SEH1L, KCNK1, PIR, SRP72, NUDT5, RRBP1, TNS3, ANP32A, ANXA2, RIMOC1, SERTAD2, ATP6V1C1, HEMK2, AKAP12, ANXA11, HMMR, PANK2, RER1, PAQR3, AGPS, NKRF, PLEKHA1, GNPNAT1, FBXO21, PDS5B, HNRNPH3, RRP1B, SLC35B4, USP53, PI4KA, RITA1, COX15, FADD, HEMK1, CREBZF, LIPT1, PGRMC1, ANKS1A, FRAS1, TTC7A, CLCC1, BRCC3, ATE1, TJP2, QPRT, HEATR5A, SLC7A5, KLHL9, MDH2, DCTN2, TIMCC, UPF2, LAMP1, RHOU, ERICH1, RAB11FIP1, MUC15, DHX15, HINT3, UQCRFS1, USF3, IFITM3, RNF139, CHML, MBOAT1, NDC80, RSPRY1, AATF, PAGE1, HNRNPA0, NFIL3, SLC6A19, ABHD17C, EXT2, MPZL1, TCEAL8, RPS6KA1, TSLIG3A, GLUD1, CHTF18, GPRC5A, TMC7, COLEC12, KIAA0232, RPL22, INF2, ATP5F1D, SPC25, ITGAM, HORMAD1, ITM2B, MYSM1, CCT4, FILIP1, PPP2R5E, TMEM127, SCPEP1, TCF12, NENF, ECHS1, PNO1, OLR1, SLC52A2, CHMP4A, CA12, NAXE, FAIM, TUFT1, KGD4, SEC31A, ZDHHC11, LRRC58, VCP, FYRD1, CDK3, PHF14, KCTD20, HSD17B11, ST3GAL6, RIDA, DNAJC6, HDDC2, NAT1, AMMECR1, CLDN10, UBASH3B, GOSR1, BTG1, ATP11A, DONSON, YME1L1, VPS26A, TFEB, SRPRB, HILPDA, NARS1, RANBP1, ZNF507, SAPCD2, ZNF75D, MBTD1, ZRANB2, MAGEF1, MARCKSL1, MOB1B, CTSB, LEPROTL1, ZWILCH, ODR4, MRPS22, COA3, TXNRD1, BCAP29, E2F3, CPVL, DDX18, TELO2, MTNAP1, CERT1, TRIP13, YDJC, TEAD1, NADK, ABHD10, PDXK, CTPS1, NRF1, NQO1, NAA16, EIF4E2, PRPF38B, MED29, IPO7, USP38, MXRA7, MET, NFE2L1, SLC25A11, ATF1, REEP5, SMARCC1, EID2, ATP11B, CCT5, NUCKS1, LYRM7, CLNS1A, FAM110B, FRA10AC1, ZNF398, WDR36, CYB5R4, TINCR, LAMC1, RIMKLB, HSPH1, CENPN, PLSCR1, TFAP2A, CHD1, QKI, ADK, SMG1, ITPKC, SAMM50, ACKR3, OSBPL6, HK2, PPP1R13L, RGS13, LATS2, CAP1, UBR3, ARPC5, TCF7L2, MRPS18A, SURF1, TMEM170A, NR2F2, PRDX2, FABP7, RAPH1, GCLM, RUNDC1, PRKDC, USP33, PDGFRA, SACK1H, ATP2B1, UBQLN4, TRAM1, MRPL3, HDDC3, ELOVL6, INSM1, CLDN6, XPNPEP3, RAB15, TRIB3, IMPDH2, TMEM45B, CAND1, ZNF106, ALDH2, FLAD1, MCM4, RCBTB1, CYP51A1, SACK1F, CBX5, USP28, BRD3, UBE2V2, MRPS27, DCUN1D1, RNF103, DCTN6, IBTK, PCMT1, EIF1AX, EIF3A, UMPS, APPL1, SLC35E3, GPX2, PITPNC1, FAM204A, DDX17, DENND2D, ADORA2B, PHF20, ZBTB7A, ASNSD1, PDGFA, TSLIG3B, DUSP1, ANTKMT, SMARCE1, GXYLT1, ZNF518A, SMAP1, SEMA6D, DDX55, IFITM2, GLRX2, TSLIG2, ELF3, TMX2, AFG3L2, CYP1B1, BAG1, LARP1, NDUFS1, SEC11C, SLC7A2, SLC39A1, IGSF3, MRPS31, PROSER2, SCD, CNNM4, N4BP2, LRIG2, S100A14, LACTB, GCNT2, SLC38A2, PGLS, CRYBA2, SWI5, CELF1, KPNA1, DDHD1, TMEM37, SNX2, DEPTOR, NT5C2, UCK2, NDUFV1, SELENOI, OTUD6B, EDNRB, ESRRA, TACO1, COX18, RXYLT1, APEH, ACOT7, BSPRY, MSMO1, LEMD3, RPL13, U2SURP, PSMC3, PPP1R9A, QRSL1, WDR43, CHMP5, OSGEP, DNAJC25, RPA3, NAA50, AFG2A, MAPK14, RPL39L, CUL4A, GLDC, CASK, RTF1, PDSS2, DENND6A, MTO1, SDHAF2, HMGCR, HSPE1, ZNF24, UBE2G2, MTMR9, TRIM13, DRAM1, MRM2, PAGR1, G3BP1, CALD1, CDCA7, CUL3, CTH, GSTP1, CDC123, MAPK1IP1L, MFSD1, GRB10, MSX2, MYO1B, SPRED2, NCAPG, RUVBL2, MRPL36, LUC7L2, GGA2, ERVW-1, HACD1, BTBD3, LRBA, RET, FXN, PRP4K, PI4K2A, SDC4, GTF2H5, FKBP11, ANAPC16, MRS2, ARHGEF39, FKBP1A, ENSA, ECHDC2, GAK, GART, RGCC, STON1, TMEM52B, TIAL1, C5orf15, SPAG5, ZNF789, NDUFB3, GATA2, HSPA4, ANP32E, GLTP, TRMT1L, MYCT1, C19orf33, FRMD4A, MRPS16, TNIP2, TUBB, RPE, RPAP2, MRPL50, FGF18, FAM91A1, SNX6, OSGIN2, VRK2, RPL10, BPTF, AMOTL2, NMT1, ITGB1BP1, RSBN1L, XPO4, XRCC6, SARS2, BPNT2, ARK2N, DUSP4, HSDL2, LAYN, FUBP1, ZNF207, GAPVD1, PPP1R2, MTRF1L, GSTO1, CDKN1C, COMTD1, HOOK3, EBPL, PUSL1, HSPA9, SMAD9, TMBIM4, RECQL, NT5DC1, CBFA2T2, PTBP1, RGS10, DAB2, LGR4, RAB11FIP2, FAR1, MIEF1, PLAC8, HAPLN1, IFITM1, FNDC3A, ZDHHC3, NDUFB2, ATP5PF, ACBD5, DIP2B, RPL22L1, HNRNPD, P2RY6, ANP32B, PHLDA1, PPP4R2, FRMD4B, RNASEH2A, KDM4B, ACAP2, ALPP, SACS, ACOXL, MARVELD3, PLEKHA8, RRM1, UQCRB, ALDH6A1, MTHFD1L, ICMT, RAD23B, THEM4, ZBED1, ENOSF1, MAML1, YY1, PTS, VPS54, PRDX6, BMP2, DOCK4, EAF1, PLCG1, TLE1, TMUB1, CTSL, CYP26A1, SNAP23, FAM217B, PEBP1, SLC7A8, METTL5, XPO1, FDX1, ZNF264, INAVA, AK2, SETD9, CCND1, H2AZ2, POU2F1, DEF8, PCYOX1, SEMA4C, SOD2, CHCHD10, HMGN3, TYRO3, AP3D1, MCUR1, BEND3, DBI, PIGO, STS, MRPL39, DEK, AAK1, TPM4, ATP5MC1, SDF2L1, G3BP2, XRCC5, EIF3E, PCLAF, PDHA1, RPN2, HS6ST1, SGK3, TMEM160, MX1, ACAD9, DGKQ, MAPK9, APTX, DEXI, PAPOLA, SPTBN1, CLIC1, ELOVL1, TRIM5, SMC6, CCDC47, MCM10, CIAO2A, POLR3A, PBX4, SLC45A4, GAN, HSCB, ZMIZ1, RBM47, ASRGL1, SLK, HACD2, TULP4, CARD10, EIF4G3, MRPL23, RCN2, KATNBL1, CTSC, ZNRF1, NANP, CEBPA, GLIPR2, MTX3, RPL12, HNRNPA3, ALG8, FTSJ1, MANBA, KHSRP, HSPB8, GM2A, CYP2E1, SNRPN, KLF3, TSEN2, NDUFV3, TBX3, MPPE1, PPIH, MBNL1, ZNF12, RTKN, CD320, CSNK1A1, ACADM, EMP2, SPCS3, DDX46, RAPGEF2, B3GNT7, CHD6, GID8, UGCG, FAM20B, DLAT, SEPHS2, EAPP, ERBB3, FECH, COX20, RNF169, SLC12A3, PIGW, GCDH, UQCC6, ATP11C, UNC119B, TTL, HUWE1, SC5D, LARGE2, LYPLA1, ATP5F1A, ELMOD2, KLF5, FNBP1L, DNTTIP1, SOCS4, ZFHX3, SELENOT, ANPEP, RUFY1, CD46, DIAPH3, PDCD2, PKN2, EIF4E, MDC1, KAT6A, USP22, PPA1, G2E3, CBLB, ABCB6, NUDT21, IPO11, POU5F1B, MRPL43, CANT1, SUMF2, DAPK1, PKIB, FHIP2A, BRMS1L, TBL1XR1, MGST1, RBM3, CAMSAP2, AIMP1, ARIH2, SSR3, FLVCR1, ZNF644, MARK1, DDOST, HINT1, RASSF2, NUBP1, MFSD8, AKAP10, ODAM, ZNF432, MIX23, FBXO3, XRCC4, COQ5, DDRGK1, ACTB, MRPL40, PSMA4, PKP4, DUS3L, MTREX, TEX10, SUMF1, NACC1, RAB7A, TACSTD2, DLG5, RBM39, TNFRSF21, CDK5RAP2, YOD1, CLTA, MORC4, CDC50A, RUFY3, ATP5PO, TPGS2, SGO1, ARPC2, CNPY2, SLC25A19, TRAPPC13, SGTB, BTF3L4, NAF1, KCNMB4, KEAP1, STC2, DDIT4L, DPPA4, ELK4, ZNF165, ZZEF1, ZNF320, SPART, FABP3, TMEM65, TCP1, NLRP7, UCHL5, GMEB1, LAMTOR2, C6orf62, BICD1, PACSIN3, TM2D2, IFNGR1, TOPBP1, FXYD4, SMARCD2, NDUFA8, SMARCA4, HTRA2, SRSF6, DEPDC1, PLPP3, SMYD2, EIF4EBP2, ZNF75A, RCN1, EIF2S3, RPS24, ATF5, AUP1, WARS1, SLC31A1, NDUFA12, HSPA14, DIP2A, RALA, EIF4EBP1, CCAR1, SNX7, ELF4, TMEM147, COQ8A, SSRP1, CANX, MRPS2, NPC2, NMI, PTGFRN, YWHAB, ZFP42, PTGR1, PSRC1, NEK6, UTP14C, ASH1L, LIMK2, LSM3, KCTD1, MED13L, FOXN3, TPM3, TES, TATDN3, ANKRD10, LCLAT1, CD53, LRPPRC, NAPG, ABCC5, DRAM2, S100A6, ATPAF1, HSD17B12, ATP5MF, DNAJA3, ADSL, SEMA6A, RBIS, EIF2B4, XPNPEP1, RNF141, AFAP1L1, SP4, NDUFB6, FBXO22, TMF1, FAM177A1, MTIF2, ENTPD6, CRTAP, ADGRL2, DDX23, TOB2, CSNK2A2, ATP6V0A4, HNRNPDL, FHL2, USP48, ADCK1, WWP1, CD24, VTI1B, MAN2A1, NDUFS7, MRPS9, MCTS1, ZNF600, COQ3, C4BPB, KRIT1, GTF3A, HNRNPLL, TRIM63, SDR39U1, PATJ, POLE2, PCNT, CLN5, SOS1, CFLAR, PRRC2C, DUSP16, TBC1D9B, PSAP, GCM1, BKGD, EXOC7, TMEM165, APRT, SLC25A24, CD81, RB1, GOLGA8A, PRICKLE1, RBPJ, UBE3C, COPS2, KIF26A, SRSF3, MAP3K2, TRPM6, NMRAL1, PPID, UBA2, ECE2, RPS6KB1, WBP1L, JUND, SLC1A3, SERP1, MAVS, EARS2, IPO5, KIF18B, PDSS1, NDUFA5, FOLR1, GYG2, ARRDC4, PKP2, LRRFIP1, KLF8, NF2, TRMO, EEA1, PRKCI, RAB18, MTCH2, UNC50, MAP3K7, AARS2, IDI1, SMAD7
Column: 1477-7827-8-41-S4.XLS-Sheet1-Unnamed_7
Caption: the expression changes of individual genes over time, we further respectively analyzed 12930 and 217**4**  Additional file 4significant genes of K means clustering for human. The data provided represent the list of significant genes in 6 clusters for human, containing probe set IDs, gene symbols and gene titles  Click here for file

Genes (1373): GORASP2, SMURF1, NR1H4, KMT2C, MTMR1, NDRG4, WLS, MMAA, TFAP2B, TIFA, CCM2L, MXD1, TGM4, CBY1, MRE11, BCLAF3, TTYH2, IPO8, HDAC9, ZNF222, LRRFIP1, DLGAP5, SASS6, SCAP, SOX13, ZNF304, ATG2B, BCL2L10, DUSP18, TAF4, NLRP9, DUS4L, ARG2, USP45, CAPRIN2, OSBPL1A, FBXO33, NOL4L, NME7, ARL4C, BPGM, CTCFL, ATP6V1B2, SYCP2, CCND2, KBTBD7, ATP8A1, TMEM245, EXOC5, MAT2B, ZNF449, ZNF585A, EPC1, DMRTB1, TRPA1, BRWD1, BBS9, C2orf15, MKRN2, LCOR, ASPHD2, ATXN7, SLC25A46, SPAG16, PLEKHA7, ARAP2, PHF13, UBE2W, PRR23E, GPR37, COPS8, GABBR2, CPED1, PPIG, SYT16, TTC28, SMAD1, IRAK1BP1, ELMO2, USP34, RANBP9, OTUD4, VLDLR, TMEM97, ADAD1, TOX, MYO1H, LDLRAP1, TADA2A, ST14, ZNF281, INTS9, ARHGEF7, SIGLEC10, IGSF10, C1orf56, KDM6A, SLC35D1, DNAJB6, ESCO2, BOD1, STRBP, N4BP2L2, PRR16, GDAP1, PARP16, RBBP4, HAS3, IAH1, SESTD1, UIMC1, NSD2, LIMA1, ZFR, GALC, PROSER1, ZMYND8, PABPC1L, TDRD7, CREB3L2, PLAGL2, AKT3, BDH2, GNS, KATNAL1, BDNF, YES1, CUL5, ANO6, SPAG6, RALA, TDRD6, BRCA2, UCMA, PPP4R4, ATL2, FAM222B, ZMYM5, ITSN1, CEMIP2, DCDC2, ATAD2, TRIM62, RNF19A, PCGF1, CCNB1, CLDND1, AP1M1, IL23R, RGS4, MEPCE, CLIP4, CRYZ, GTSE1, PICALM, GLRX, FNTB, KTN1, TMEM60, ADD3, ZNF462, C5, TBCEL, YBX2, ECT2, TULP3, NR3C2, SPATA6L, UHRF2, CSNK1G3, TMEM252, PSD3, ABL1, RNF24, LRIG1, HAUS4, AKAP11, CDC25A, SSBP2, CYP4B1, ATP2C1, FYN, CSGALNACT1, OSBPL10, SECISBP2, UBR5, REXO2, BTG4, ATOSA, PCP4L1, SLCO3A1, EFNB2, ZSWIM3, CSRP1, MRNIP, DRC11, CTNND1, RAI14, CIAPIN1, STX6, PHTF2, UCHL1, STX16, PCYOX1L, USP35, YWHAB, MED8, ZHX1, PPFIA1, HSF5, NAV3, ABCC4, TET3, ABHD2, MCAM, FBXO30, NR2E1, ALOX15, OSR2, SLC35A1, ZNF202, PER2, LMBR1, KLF2, SKI, PPP1R13B, TMEM185B, FGFR1OP2, RAB3GAP2, RNF38, SLC38A9, RRAGC, PLXNC1, PHTF1, CNN3, TUBG2, BUB1B, EPAS1, GNB1, LMOD3, FN1, BAZ1B, TRAM2, LHX2, SVOPL, PPM1E, OR7E24, ZNF184, COMMD10, FBXO5, UBA5, MYLK, ZAR1, WDFY1, SGO2, WAPL, WASF3, STX2, ZBTB49, TICRR, ARHGEF3, BTBD10, PDXDC1, RAB8B, CENPU, AUTS2, ETV5, SGMS2, THSD7A, MLLT11, EPB41L5, ZNF618, TENT2, NIPBL, FBXL5, HOXA7, HAGH, ING3, CNOT6L, HENMT1, RNF10, TRMT13, PSIP1, GLYATL1, CSRNP2, NPM3, BRD1, TSPAN12, NREP, GNPAT, TDP1, DCP1A, BRD2, GEMIN5, POPDC1, SYNE1, ELAVL1, SEC14L1, HSPBAP1, BHLHE40, PAXIP1, IGF2BP3, CTTNBP2NL, EOGT, ELOVL5, PELI1, ELAPOR2, ZNF555, ALKBH5, SUGCT, DOP1A, IFNAR2, CDC42BPA, GSE1, PLCL1, TSPYL4, PREP, CIART, RRAS2, LAD1, GSDME, ATF2, AMOTL1, FBXO45, MED23, SLC26A8, CRNKL1, DNAJC1, TENT4A, SH2D4A, NID2, CDH3, ZSCAN21, FBXO15, IRF6, ZNF395, MSI2, RMND5A, TDRD1, GLIPR1, PDLIM2, SNX25, FADS3, FRMD4A, PTPN5, RASA1, PEX11B, SYT17, GPM6B, RHOC, OTUD3, OLIG1, ARID2, SLC26A6, KDM3A, ST13, PDPN, FRMD3, ABCC6, MSL2, ZNF143, DCLRE1A, ESRP1, GFPT1, SCAMP1, NDFIP1, TAF4B, GNG12, POLR1D, KIFBP, DYNC2LI1, PRDM10, SCLY, WFDC2, ZNF677, ETFRF1, PDP1, STARD3NL, ULK2, NPAS3, NEFM, RIOK3, JARID2, TCL1A, TAF5, HSPA4L, DMRTC2, PABIR1, FNDC3B, PTPN21, MBIP, XRN1, THSD4, TRIM45, RHBDD1, TRIM6, SLC71A1, AMPD3, PCTP, ALDH5A1, GPR143, KCNK9, IWS1, TSPYL1, GRTP1, PATL2, ZNF397, AMPH, POC5, ABI1, SOCS7, AGK, UBXN4, SUPT3H, ANKRD13A, TMEM248, DUSP22, ALAS1, TSG101, GSTM3, RSU1, CALB1, RNF122, CBFB, CSPP1, CTRB2, SMARCA2, NDFIP2, ATG5, SH3KBP1, UNC13C, ZSCAN26, THUMPD1, AMBRA1, SLC25A13, CCDC25, EXO5, MED21, OSBPL9, IGSF11, TOGARAM2, RTTN, RGS2, OSBPL8, BUB3, LIPA, USP21, MID1, HES6, DEPDC7, RAB36, CFAP58, SLC12A2, TMEM87A, CCNI, BARD1, TSC22D1, IGFBP1, IFT54, HPS3, GEM, LTA4H, NPC1, RIOX2, USP15, CD164, FEZF2, CLDN18, GDA, RAB5B, ITPRID2, TBC1D14, SH3BP5, SYNE2, KLHL12, MAPK8, JAG1, ATR, FER, ME1, FOXO3, HABP2, EFCAB7, LANCL1, PXDN, FAM169A, ANKRD7, GLCCI1, C5orf34, PRDM4, IL40, NLRP5, VPS13B, RFWD3, FHOD3, ABTB3, SOCS2, MIMS2, TRAF3IP2, PDK1, DMD, FIGNL1, FBLN7, CCNB3, GPR137B, SFR1, PNLDC1, RBM17, NRXN1, HACE1, NBPF1, RABGEF1, PTBP2, SYTL2, ARID1A, CR2, ALDH7A1, DDHD2, ARMC2, CEP57, GAB1, NLRP4, CEP70, ARFIP1, PAFAH1B2, SLC39A6, PDLIM3, FHIT, TAFA2, ATL3, RASA3, NCOA3, RFFL, SKAP2, TMX3, DUSP5, THAP10, SLC7A8, ZHX3, ITIH5, DNAH9, CLEC10A, POLB, USP25, SMS, ANKH, ATP2B1, CAPN13, CLEC4C, EFCAB14, CNOT6, PAIP1, LRRC8B, AKR1B1, CPNE9, GPRASP3, CHEK1, WASF2, BLCAP, FBXL7, B4GALT1, NCK2, CCNO, REC114, MCTP1, MTSS1, MED20, CRACD, RABGAP1, NEBL, MTUS1, TSPAN7, PLEKHG1, DDX59, PDZK1, DDX4, CNOT8, GOLM1, ADAT1, MOS, RMC1, CCDC59, SYNM, KIF26B, ADGRD1, SIRAL1, ZNF10, ARIH1, KRR1, MTMR3, ACTL8, SF3A1, SNX9, ZFAND2A, TOR3A, CFAP96, TEX14, ETFA, RPH3A, SLC29A1, EIF4E3, ATP1B1, ANLN, ZSCAN16, DPPA5, PPP1R35, CFAP92, MYO5B, TMPO, ADAR, ARMC1, CRMP1, ANKRD17, ZC3H18, PDGFRL, DUSP10, PXK, ZNF215, NANOS1, PKNOX2, COPRS, PIK3R1, CCNYL1, SUSD3, BAZ1A, SPATA22, EBAG9, TMC5, PLPP4, ADGRG2, RHOBTB3, HDC, DAZL, C7orf25, EPB41L2, TNPO3, FOXQ1, SAXO1, CPEB4, PWP1, BRD4, SSX2IP, FAR2, PALB2, PLAAT3, APBA1, LRRC49, HINT1, UBE2Q2, LSM14B, ZNF875, H1-8, STK39, ERBB4, RRM2B, PASK, IL13RA1, SEC22A, THOC2, ZNF654, PON2, CSF1R, CNRIP1, MBD4, ZNF689, SEC22C, GNG2, ANKRD46, GSAP, CUL1, SLC39A10, ADH5, HSF2BP, RICTOR, TOM1L1, VWA5A, RBM18, MXI1, NSMCE4A, UBE2N, RNF130, COL12A1, PHACTR3, IGF1R, NEMP1, TOX2, CAMSAP1, TAFA4, CAMTA2, STAG3, CKMT2, HSPA1L, EPB41L4A, HHLA2, TECPR2, DCAF4L1, FDFT1, CREB5, TOP1, ZNF407, C1orf226, CNOT7, ATG7, TEX15, SMCO4, SV2B, ABTB2, PREPL, CNNM2, AKAP1, ABI3BP, KLHL7, CERS6, CDC7, INTS8, SLC7A9, PRKAR2A, PRPF40A, EMILIN2, KMT2E, HMGXB4, MED25, BACH1, CSRP2, FGF9, SLC19A2, GPR39, LRRTM4, POMZP3, DIAPH2, IQUB, SRI, AMIGO1, ARL14EP, DAND5, ZNF573, STAM2, RUNDC3B, ANKRD10, CCDC15, IER3IP1, CPEB1, WDR70, PLAAT1, C3orf38, GOLGA5, ZNF738, PDE6C, AKR1C3, LGALS8, ASXL3, EPSTI1, APBB2, PPL, PAK2, CHD7, TESC, GIT2, LRRC17, ZC3H14, NAA35, CYB5A, TIMP2, RAB6B, FOXO1, RPA1, NET1, PPP1R12A, PLEKHF2, OTX2, EEF2K, IQGAP2, RNF138, DAAM1, PLS1, WAC, NCAPH, QKI, ZHX2, TTLL4, RAB28, CRY1, MBNL1, OGFOD1, IFT38, PPP1R3D, TJAP1, LHX8, PPP2R2C, CPS1, MFF, UBQLN1, BBS7, SVEP1, THBS4, SLC12A8, C1orf210, PDE8B, FBXO16, CWF19L2, NEO1, USP13, ADPGK, SUN1, SUGT1, MPHOSPH8, OR51E1, ZCCHC14, TRAFD1, FERMT1, ACTR2, SNX14, FAM193A, RTN4, FAM81B, MUC20, CLDN12, TRIO, DPY19L3, NUP35, ELAVL2, WDR41, ASF1A, EIF4ENIF1, R3HDM4, RBMX2, STK32B, HERC6, SOHLH2, USP4, UBE2A, LRCH3, ZNF571, SUPT20H, FUT8, CLOCK, FIGLA, RNF34, PCID2, RBBP5, PTPN3, SCCPDH, PTN, GALNT3, IQGAP1, RIOK2, MED16, ERO1B, RAPGEF6, PAG1, HAL, ARHGAP45, PLEK2, TNFSF13, ZNF662, ASAP1, C5AR1, BTRC, TMEM268, TSC22D2, GDF9, CHCHD7, IGFBP3, RBM4B, PBX1, CNST, C6orf52, TP63, REV1, KHDC3L, LEF1, FTH1, SAMTOR, NXPH1, SMIM7, ZCCHC2, PRR15, PDE7A, CEP78, DNAH10, ARL13B, MOCOS, KBTBD8, MED13, NFKBIA, TENT4B, PAPSS1, FAM13A, BRD3OS, MYO6, VPS37A, TBL1X, NSG1, TENT5C, OSBP, HHEX, FAM184B, ARHGAP32, NCOA6, CHAMP1, AKTIP, BMP6, PARL, ELF1, MPP2, TMEM128, TIPARP, RAB27A, CDC27, C2CD5, PSEN2, PCMTD1, LONRF1, SACM1L, LEPROT, DZIP1, GNAT2, C6orf136, SYCP2L, IRF8, DNMT1, MINDY3, PATJ, DYNC2H1, UBE2D3, SH2D4B, AMOT, CTDSPL, TDRP, ELOVL4, STK24, YPEL1, ELMO1, LPCAT4, CALML4, GOLPH3L, ABCD3, NR3C1, TAPT1, ZNF570, SENP8, VAV3, HSD17B4, KBTBD2, PPP1R14C, CD36, MYLIP, SHROOM2, PCDH11Y, EPB41L4B, FOS, CCNJ, DCAF7, KALRN, MCTP2, ANKRD6, ABAT, STXBP6, GPSM2, H1-1, DOCK9, BNIP3L, COCH, ANXA7, MB21D2, TMEM131L, AKIRIN2, ZNF382, TMEM163, BRPF1, SPICE1, ODF2, DCT, KCTD5, ABCC1, FNIP2, FBLN5, PNMA8A, ZNF285, UBE2H, OSCP1, ZNF879, GRHL1, ZNF227, CHIC1, TUBA4B, MIB1, LRRC3B, GAD1, KIF3A, TRAK1, ATP6V1C2, ZNF77, SLC12A5, ALDH1A2, PRKAR2B, NUMB, KSR1, STK38, SPDL1, LIPG, FOXJ3, PARP12, OOEP, ANKRD37, TRIM36, MDM4, NSL1, SART3, ARMC8, AK5, SCAI, CMTM4, SF3A3, POC1B, ANK3, NUDT21, CD83, INPP5E, ACE2, NTAN1, DEPDC1B, SLC27A6, CDCA7L, MTF2, WWC3, BRI3, HEATR1, RSPO2, BRD7, PPIL4, ADAM19, NPM2, ATP6V0D1, CCDC6, LRRC40, SIPA1L1, FAM117A, SDE2, PDE8A, NAP1L1, EFHC2, YIPF5, PRRC1, FBXO43, ZNF746, NHLRC3, H1-0, FBXO9, SYTL4, MMUT, TRMT11, ACVR1B, IDE, TECTA, PIK3C2A, CRISPLD1, TMEM171, A1CF, BAIAP2, THYN1, PEX2, TPD52, IFT57, ZNF416, PLEKHA5, CDS1, PHOSPHO2, KDM1B, UBLCP1, SLC41A2, GKAP1, RNF114, CRLS1, PGCKA1, MEX3D, EDRF1, ZNF200, SPATA2, THNSL1, FEZ2, RHOT1, NUFIP1, EBF1, PIP4K2A, TIAM1, RPL15, ZP4, PLA2G4C, ARHGAP26, ZP2, CHD2, ABCD4, TUBAL3, MGAT4A, DDX50, WDR20, UPB1, CCDC50, NLRP11, GNPDA2, AGFG2, ARMC10, SLC43A3, CARMIL1, GYG1, SUDS3, CEP152, EGF, OOSP2, MRPS14, PXYLP1, SHE, ASTN2, B3GNT2, CNBD1, SKP1, RBM33, ASB8, SCML1, DRC9, TSTD2, SLC13A4, TUBA4A, ARHGAP18, SMARCC2, CUX2, PTPN13, PTPRK, CCDC121, IL1RAPL1, PCSK5, PRPS2, VAMP7, TASOR, SVIP, ZNF136, CDK7, LRRN4, KIAA1549L, TBC1D31, GGNBP2, YAP1, DCLK2, UNKL, CAST, B3GALNT1, GNB4, ANKRD44, ACLY, SLC6A5, HELZ, MITF, TNIK, AOX1, SUSD6, PSMG1, AACS, POLR3GL, DET1, C15orf61, TMEM123, NDE1, DAW1, ANKRD45, FZD3, GCA, NFXL1, UBA6, TLE2, MAP2K1, TIGIT, PPP4R3B, AFF4, PIGU, ALMS1, FTL, TCTN1, CCNG2, CMTR1, UHRF1, NUP133, KANK2, COG5, BEAN1, DTL, GNA13, ZFP62, DENND11, GNA14, TRIM33, TRIM59, RCBTB2, SDCCAG8, DCAF13, SEC24A, DNAAF9, TNKS2, TMEM50B, DCP2, RIMKLA, ZNF610, MSRA, CRKL, GCH1, HMCN1, PHLDB2, RIPOR3, CLCN4, YPEL5, SMARCE1, DYNC1I2, SYN2, PAN2, DLG1, TAF1A, CUX1, SIN3A, MIS18A, HMG20A, RADIL, PITRM1, PIK3CA, WASHC4, IRAG2, USP9X, ZNF155, DNAH12, FAM199X, RND1, ZNF239, NRG1, SLC66A3, CCDC146, FAM167A, NLRP13, DUSP19, HPF1, RNF111, SERPINB5, WWOX, PDPR, SPMIP5, ZBTB16, BLTP3B, RUNX1T1, GRK5, ITPR1, TMEM74, HOXD8, TTC5, PDE9A, EXT1, MICAL2, ZNF93, FAM149A, ADCY9, PARD6G, PIAS1, SPIN3, PTPRG, BMP15, CTNNA2, GDI2, MAP3K20, SAMHD1, ENPP2, CCL20, NKX3-1, ABCF2, DDX3X, SMAD2, SMC3, NFATC3, PTPRD, ZNF443, JAZF1, ZNF280C, TBC1D1, DOK5, PTTG1, IMPA1, WIPF2, ZNF280B, ZNF502, VEZF1, PLEKHB1, SQOR, CCDC92, WDR37, GNAI1, ATP10D, FBXO8, GCNT3, MOB3B, CD59, ZP1, SKP2, DCAF5, C2orf76, ISOC1, IL17RD, PPP1R3C, ABRAXAS2, USP31, SYNJ1, CAPN3, TMCC1, MAP4K3, CDC42BPB, ZC2HC1B, TPR, LINGO2, FGF14, NCALD, SLC3A1, NEDD1, ENTREP1, SYTL3, ATP2C2, RFESD, ZNF107, GNA12, RAC2, SNAP91, LONP2, MAP3K7CL, DDAH1, SLC4A7, DPP3, ELK3, TSPAN5, AK9, MAEL, LMBRD1, ZBTB21, NEK1, CSGALNACT2, USP2, CASC3, TASOR2, ZNF419, ALDH18A1, TUBE1, KLF11, CNOT11, TOB1, NFATC1, DICER1, KCNN2, RNF14, KLHL26, IGFBP7, NTRK3, CAPN7, KIT, ZNF549, EPHB1, SMURF2, GGACT, PPEF1, ASAP2, PLPP6, SLC5A11, TMEM200A, ABCB4, PPP3CA, TAX1BP1, FLVCR2, ULK4, CSDE1, SOX30, TCFL5
Column: 1477-7827-8-41-S4.XLS-Sheet1-Unnamed_10

Paper: PMC2876170 (part 1 of 2)
